Paper: PMC2699531
Source: Rummagene, which extracts columns of genes from supplementary tables. Genes are given as human symbols even where the study used another organism, and not in the table's order.

Column: gkp311_nar-00063-met-g-2009-File020.xls-Colecchia_Supp_File_10-Unnamed_4
Caption: [Supplementary Data]
Genes (64): AHR, ARID5B, ARNT2, ATF1, ATF4, ATF7, BHLHE40, BHLHE41, CBFB, CREB1, E2F1, EGR1, ELK1, ERF, ESRRA, ETS2, ETV4, FOS, FOSL2, HIF1A, HMGA1, HSF1, IRF9, JUN, JUNB, MAFG, MAX, MAZ, MYC, NFE2L1, NFE2L2, NFIC, NFYC, NR1H2, NR1H3, PATZ1, POU2F1, RARA, RARG, RBPJ, RELA, RFX4, RFXANK, RNF31, RXRA, RXRB, SMAD2, SMAD3, SOX10, SREBF1, SREBF2, STAT1, STAT3, STAT5A, STAT5B, TCF12, TCF3, TCF4, TFDP1, TFE3, THRA, TP53, USF1, USF2

Column: gkp311_nar-00063-met-g-2009-File018.xls-Colecchia_Supp_File_8-Unnamed_4; gkp311_nar-00063-met-g-2009-File016.xls-Colecchia_Supp_File_6-TRANSCRIPTS-PER-MILLION; gkp311_nar-00063-met-g-2009-File013.xls-Colecchia_Supp_File_3-Unnamed_4; gkp311_nar-00063-met-g-2009-File014.xls-Colecchia_Supp_File_4-Encoding_gene
Caption: [Supplementary Data]
Genes (46): ARID5B, ATF4, BHLHE40, CDX2, CEBPA, EGR1, ELF4, ESRRA, ETS2, ETV4, FOS, FOSL2, HIF1A, HMGA1, HNF4A, HSF1, IRF1, IRF2, IRF6, JUN, MAFG, MAZ, MXD1, MYC, NFE2L1, NFE2L2, NFKB1, NFKB2, PATZ1, RELA, RUNX1, SMAD3, SP1, SREBF1, SREBF2, SRF, STAT1, STAT3, STAT6, TCF12, TCF3, TCF7L2, TFDP1, THRA, TP53, YY1

Column: gkp311_nar-00063-met-g-2009-File023.xls-Colecchia_Supp_File_13-Unnamed_4
Caption: [Supplementary Data]
Genes (64): AHR, AR, ARID5B, ATF1, ATF4, BACH1, BHLHE40, CBFB, CEBPD, CEBPG, E2F4, EGR1, ELK1, ELK4, ERG, FOS, FOSB, FOSL1, FOXA1, GABPA, GABPB2, HES1, HIF1A, HMGA1, HSF1, IRF1, IRF7, JUN, JUND, MAFG, MAZ, MEIS1, MXI1, MYB, MYC, NFE2L1, NFKB2, NFYB, NKX2-1, NKX3-1, RARA, RARG, RBPJ, RELA, RFXANK, RUNX1, RXRA, RXRB, SMAD2, SP3, SREBF1, SREBF2, STAT1, STAT3, STAT6, TCF12, TCF3, TCF4, TFDP1, THRA, TP53, USF2, VDR, YY1

Column: gkp311_nar-00063-met-g-2009-File019.xls-Colecchia_Supp_File_9-Unnamed_4
Caption: [Supplementary Data]
Genes (24): ATF4, BACH1, CBFB, E2F3, ETV4, HIF1A, HMGA1, HMGA2, IRF3, MAFG, MAX, MAZ, MYCN, NFE2L1, NFYC, OTX2, POU5F1, POU6F1, RBPJ, SMAD3, SMAD4, SMAD7, SP1, TFCP2

Column: gkp311_nar-00063-met-g-2009-File022.xls-Colecchia_Supp_File_12-Unnamed_4
Caption: [Supplementary Data]
Genes (25): ASCL1, ATF4, E2F1, FOS, FOXJ2, HAND1, HAND2, HIF1A, HMGA1, HSF1, MAZ, MEIS1, MYCN, NFATC4, POU2F1, RARA, RBPJ, RELA, RFXANK, SREBF2, TCF12, TCF4, THRA, TLX2, TP53

Column: gkp311_nar-00063-met-g-2009-File017.xls-Colecchia_Supp_File_7-Unnamed_4
Caption: [Supplementary Data]
Genes (27): ATF4, BHLHE40, ELF2, FOS, FOXA1, HIF1A, HMGA1, MAZ, MYB, NFATC3, NFE2L1, NFIC, NFKB2, NFYC, NR1H2, NR2F2, RARA, RELA, RUNX1, SMAD4, STAT1, STAT3, STAT6, TCF12, TCF7L2, TFDP1, TP53

Column: gkp311_nar-00063-met-g-2009-File021.xls-Colecchia_Supp_File_11-Unnamed_4
Caption: [Supplementary Data]
Genes (84): AHR, ARID5B, ARNT, ATF1, ATF2, ATF4, BACH2, BHLHE40, BHLHE41, CREB1, E2F2, E2F3, E2F5, ELF1, ELF4, ETS1, ETS2, ETV6, FLI1, FOS, FOSL2, FOXJ2, HIF1A, HMGA1, HSF1, HSF2, IRF1, IRF2, IRF3, IRF4, IRF8, IRF9, JUNB, JUND, MAF, MAZ, MXI1, MYB, MYC, NFATC3, NFE2L1, NFE2L2, NFKB1, NFKB2, NFYC, NR1H2, NR1H3, NR3C1, POU2AF1, POU2F1, POU2F2, RBPJ, RELA, RFX5, RFXANK, RFXAP, RNF31, RUNX3, RXRB, SMAD2, SMAD4, SMAD5, SP1, SP2, SPI1, SPIB, SREBF2, SRF, STAT1, STAT4, STAT5A, STAT6, STIL, TCF3, TCF4, TCF7, TFCP2, TFDP1, TFE3, TFEB, TP53, USF2, YY1, ZBTB7A
